Paper: PMC9395387
Source: Rummagene, which extracts columns of genes from supplementary tables. Genes are given as human symbols even where the study used another organism, and not in the table's order.

Column: 41467_2022_32619_MOESM4_ESM.xlsx-Supplementary_Data_1-Unnamed_3
Caption: is by definition strongly correlated with PD and DLB (see Methods and Supplementary Figure **1**)  Supplementary Data 1-6
Genes (13): ADIPOR2, AKAP6, CACNA1D, DGKG, KRT77, MYO16, PDE10A, PHYHIP, RHOJ, RNF169, TMCC2, WWOX, XXYLT1

Column: 41467_2022_32619_MOESM4_ESM.xlsx-Supplementary_Data_2-Unnamed_3
Caption: is by definition strongly correlated with PD and DLB (see Methods and Supplementary Figure **1**)  Supplementary Data 1-6
Genes (9): AKAP6, GALE, GRM1, HLCS, PHYHIP, PRIMA1, RAPGEFL1, RBMS3, TMCC2

Column: 41467_2022_32619_MOESM4_ESM.xlsx-Supplementary_Data_3-Unnamed_3; 41467_2022_32619_MOESM4_ESM.xlsx-Supplementary_Data_4-Unnamed_3; 41467_2022_32619_MOESM4_ESM.xlsx-Supplementary_Data_5-Unnamed_3
Caption: is by definition strongly correlated with PD and DLB (see Methods and Supplementary Figure **1**)  Supplementary Data 1-6
Genes (11): ADIPOR2, AKAP6, CACNA1D, DGKG, KRT77, MYO16, PDE10A, RHOJ, RNF169, TMCC2, XXYLT1
